Gene lists read by software from the paper's tables and supplementary files (Rummagene). Names were converted to human gene symbols, whatever the organism studied; row order is not kept.

Genes (10): ARHGEF3, BET1L, CFAP251, DNM3, JMJD1C, NFE2, RCL1, SH2B3, TAOK1, TMCC2
Column: v1.xml-Table_2-Gene

Genes (24): ARHGEF3, ARVCF, BRF1, CABLES1, CD226, CFAP251, DNM3, EHD3, GCKR, GP1BA, GRTP1, HLA-B, JMJD1C, KALRN, KIAA0232, PLEC, PSMD13, RNF145, SH2B3, SYN2, TAOK1, THPO, TMCC2, TPM4
Column: v1.xml-Table_3-NearestGene

Paper: PMC3880605
